Paper: PMC9935381
Source: Rummagene, which extracts columns of genes from supplementary tables. Genes are given as human symbols even where the study used another organism, and not in the table's order.

Column: 41434_2022_373_MOESM1_ESM.docx-2-Paired_Target_Finder_-_T_only
Caption: Supplementary File
Genes (10): SEMA3C, ARHGAP6, GPC5, MUC16, CCR2, CCR5, VWA8, RAPGEF2, BRS3, IFNE

Column: 41434_2022_373_MOESM1_ESM.docx-2-Prognos_RVD_-T_only
Caption: Supplementary File
Genes (9): GPC5, TMTC2, SEMA3C, CCR2, CCR5, RAPGEF2, ARHGAP6, VWA8, BRS3

Column: 41434_2022_373_MOESM1_ESM.docx-2-Prognos_RVD_-_advanced
Caption: Supplementary File
Genes (6): LRRIQ3, CCR2, UBXN10, RAPGEF2, CCR5, LDOC1

Column: 41434_2022_373_MOESM1_ESM.docx-2-Prognos_RVD_-_all
Caption: Supplementary File
Genes (6): LDOC1, CCR2, LRRC7, RTN1, CCR5, RAPGEF2

Column: 41434_2022_373_MOESM1_ESM.docx-2-Paired_Target_Finder_-_all
Caption: Supplementary File
Genes (10): CCR2, EPM2A, MUC16, VWA8, LARGE1, GPC5, KIRREL1, IQSEC2, CCR5, RAPGEF2

Column: 41434_2022_373_MOESM1_ESM.docx-3-Prognos_T_only
Caption: Supplementary File
Genes (13): SAMD12, GLP1R, CCR2, ADCY2, CCR5, ADGRL2, UBXN10, MTM1, CLVS1, AACS, KLHL4, LRRIQ3, MAT2B

Column: 41434_2022_373_MOESM1_ESM.docx-3-Prognos_RVD
Caption: Supplementary File
Genes (12): MTM1, CCR2, TMTC2, AGBL3, CXCR6, EPHA7, CCR5, DPP10, HS6ST3, CSNK1G2, ADCY2, LRRIQ3

Column: 41434_2022_373_MOESM1_ESM.docx-3-Prognos
Caption: Supplementary File
Genes (13): ARHGAP10, GLP1R, CCR2, SAMD12, LRRIQ3, UBXN10, NEK11, KLHL4, ADGRL2, CCR5, MAT2B, PGC, FMN1

Column: 41434_2022_373_MOESM1_ESM.docx-4-closest_gene
Caption: Supplementary File
Genes (11): RAPGEF2, CCR5, VWA8, IQSEC2, KIRREL1, SEMA3C, LDOC1, CCR2, MUC16, BRS3, GPC5

Column: 41434_2022_373_MOESM1_ESM.docx-5-closest_gene
Caption: Supplementary File
Genes (10): UBXN10, CXCR6, SAMD12, PGC, CCR2, ADCY2, MAT2B, GLP1R, CACNA1B, CCR5
